Paper: PMC5896562 (part 34 of 67)
Gene lists read by software from the paper's tables and supplementary files (Rummagene). Names were converted to human gene symbols, whatever the organism studied; row order is not kept.

Column: NIHMS882515-supplement-Supp_Table_4.xlsx-GSEA_Genesets_Analyzed-NDUFA4
Caption: to annotate differentially enriched biological pathways (Fig. 2b, c, Extended Data Fig. 4, and **Supplementary Table 4a–f**)
Genes (1006): ABCB6, ABCC4, ABCC5, ABCD1, ABCD4, ABCF1, ABHD2, ABL1, ABTB2, ACAA2, ACACA, ACADS, ACADVL, ACIN1, ACO1, ACSL4, ACTL6A, ACVR1, ADAM10, ADAM12, ADARB1, ADCY6, ADGRG6, ADO, ADRA2B, ADSS1, AFAP1L1, AFF4, AGER, AGPAT2, AIMP1, AKT3, ALDH2, ALDH3A1, ALDH3A2, ALDH5A1, AMFR, AMIGO3, AMMECR1, ANGPT1, ANKHD1, ANKRD17, ANXA1, AP1M1, APBA3, APC, APLP1, APOC1, APOE, APOL6, ARHGDIB, ARHGEF2, ARHGEF9, ARID5A, ARID5B, ARL4A, ARMC10, ARMC8, ARSL, ASAH1, ASPM, ATAD2, ATF3, ATF7IP, ATG5, ATL2, ATM, ATP2A1, ATP5MC2, ATP5ME, ATP5PO, ATP6V0A1, ATP6V0E1, ATPAF2, ATXN1, AUTS2, B3GALT4, BAX, BBS4, BCAP29, BCCIP, BCL10, BCL2L11, BCOR, BECN1, BET1, BFAR, BHLHE40, BIN3, BIRC5, BLCAP, BLVRB, BMP2, BMS1, BORA, BORCS8, BRCA1, BRD2, BRD3OS, BRD9, BTG3, BTN3A3, C17orf58, C1QL1, C1orf53, C2CD2, C4orf46, C5, CACTIN, CALM1, CALU, CAMTA1, CAND1, CANT1, CAPZA2, CARD10, CARM1, CASK, CASP2, CASP4, CAT, CBX5, CCDC28B, CCDC88A, CCN1, CCN2, CCNB2, CCNL1, CCNO, CCT2, CD164, CD200, CD33, CD68, CD81, CD9, CDC20, CDC42EP5, CDCA2, CDH2, CDK1, CDK2, CDK2AP2, CDK6, CDK8, CDKN1A, CDKN1C, CDKN2A, CDKN2C, CEP250, CERK, CFAP410, CGGBP1, CHAF1A, CHD1, CHKA, CHN1, CHRM1, CHRNB1, CHST11, CIAO1, CIART, CITED2, CKAP2, CKAP4, CLGN, CLN3, CMBL, CMTM5, CNOT2, CNP, COL12A1, COLGALT2, COP1, COX6C, COXFA4, CPT1A, CPT2, CRABP2, CREBBP, CREBL2, CRELD1, CRIP1, CRIP2, CRYAB, CSDE1, CSNK2A2, CSNK2B, CST3, CSTF1, CSTF2T, CTNNA3, CTNNB1, CTSD, CTSL, CUL1, CUL7, CXADR, CXXC5, CYB561A3, CYTH2, DAB2IP, DACT1, DAG1, DAXX, DBF4, DCAF16, DCTN6, DCX, DDAH2, DDB2, DDIT3, DDOST, DDR2, DDX11, DDX5, DDX51, DENR, DFFB, DHCR7, DHFR, DHPS, DHRS2, DISP3, DNAAF2, DNAJB4, DNM1, DOLPP1, DPM1, DPY19L3, DPY19L4, DRAM2, DUS1L, DUSP10, DUSP6, DUSP7, DYNLL1, DYRK2, DYRK4, DZIP3, E2F4, E2F7, E2F8, ECM1, ECT2, EEF1D, EFTUD2, EGLN2, EHD1, EIF1, EIF3A, EIF4A2, EIF5A, ELAVL1, ELOA, ELOC, ELOVL6, ELP2, EMC1, EMC10, EMP2, ENAH, ENG, ENTPD6, EPB41, EPOR, EPS15, ERCC2, ERCC3, ERI3, ESRP1, ETFB, ETFDH, ETS1, EVI2A, EVPL, EXOC2, EXOSC4, EXOSC5, EZH2, FADS1, FADS3, FAM120A, FAM169A, FAM178B, FAM89A, FAP, FARSA, FBLN1, FBN2, FGD1, FGF13, FGF2, FGFR1OP2, FHL2, FKBP5, FLNA, FLVCR1, FN1, FOSL1, FOXC1, FOXD3, FOXM1, FOXO1, FRMD8, FSTL5, FURIN, FXR2, FYB1, FZD5, G6PD, GAA, GABARAP, GABARAPL2, GADD45B, GALNT1, GALNT3, GAREM1, GART, GAS1, GATAD2B, GBP2, GDNF, GEMIN4, GFPT1, GGT1, GIT2, GJA1, GLA, GLDC, GMPS, GNB1, GNB1L, GOLGA5, GOSR2, GPR137B, GPR17, GPRC5B, GPX4, GRB2, GRPEL1, GSK3B, GSTA4, GSTM3, GSTT1, GSTZ1, GTF2F1, GTF2H4, GTPBP1, GULP1, H1-0, H2BC1, H2BC9, H3C8, H4C1, HACD2, HAGH, HAUS6, HAUS8, HCFC1, HDAC3, HDAC5, HDAC9, HDGF, HERPUD1, HEXB, HIF1A, HIF1AN, HIRA, HLA-DMA, HLA-E, HLF, HMGB2, HMGB3, HNRNPAB, HNRNPC, HNRNPH1, HNRNPL, HR, HRAS, HRK, HSF2, HSP90AA1, HSPA1A, HSPA5, HSPA8, HSPG2, HTRA1, ICA1, ICAM1, ICMT, IDH3A, IER2, IFIT1, IFIT2, IFT20, IGF1R, IGF2BP2, IGF2R, IGFBP5, IKBKE, IKBKG, IKZF4, IL12A, IL1RAP, IL27RA, INO80, INPP5A, INPP5E, INSR, IQSEC1, IRAK1, IRS2, ISCU, ISG15, ITGA2, ITGA6, ITGB1, ITGB3, ITM2C, ITPKC, ITPR1, JMY, JPT1, JUNB, KCNQ5, KCNS3, KCTD12, KDELR2, KDM3A, KDM7A, KIAA0930, KIF11, KIF14, KIF20A, KIF2C, KIFAP3, KLC1, KLF10, KLF12, KLF13, KLF6, KLHL24, KLHL28, KNTC1, KPNB1, KRAS, LAPTM4B, LARP7, LATS1, LCLAT1, LDLRAD4, LDOC1, LEPROT, LHPP, LIMD1, LIMK2, LMO4, LMO7, LPCAT2, LPGAT1, LRRFIP1, LTBP4, LTK, LUC7L3, LY96, LYPLA1, MAD2L1, MAFF, MAL, MAN2A2, MAOA, MAP1A, MAP1B, MAP2K2, MAP3K10, MAP3K2, MAPK10, MAPK12, MAPK13, MAPK3, MAPT, MATN2, MAU2, MAVS, MBD1, MBOAT1, MBP, MBTPS1, MCF2L, MCM4, MCM5, MCM6, MCM7, MCM8, MCOLN3, MDM2, MED12, MED13L, MED14, MED9, MELK, METTL26, METTL3, MFN2, MGAT1, MGST1, MICAL1, MICAL2, MID1, MIF, MITF, MKNK2, MLANA, MLH1, MLLT1, MMD, MMP14, MNAT1, MND1, MOB1B, MOB3C, MPC2, MPDU1, MPZL2, MRPL23, MRPL24, MRPL38, MRPS24, MSH3, MSI2, MSRB2, MT2A, MTHFD2, MTRF1, MTSS1, MXD1, MXD4, MXRA7, MYADM, MYB, MYC, MYL12A, MYO1D, MYOM1, N4BP1, NABP1, NAE1, NANOS1, NAP1L2, NAT1, NBN, NCAPD3, NCAPG, NCAPH, NCK1, NCK2, NCLN, NCOR2, NDUFA1, NDUFS1, NDUFV2, NECAB3, NEDD9, NEIL1, NEIL3, NELFA, NFATC1, NFIA, NFYA, NGDN, NIBAN1, NIBAN2, NIP7, NIPSNAP2, NKX3-1, NME3, NME6, NMNAT1, NOA1, NOL6, NOP9, NOTCH2, NPAS2, NPEPPS, NPTN, NR2F2, NR4A3, NR5A2, NRP2, NUDCD1, NUDT2, NUP205, NUP210, NUP58, NUP62, NUSAP1, OLFML2A, OMG, OPTN, OR51I1, OS9, OSER1, OTULIN, OXCT1, P2RX4, P3H4, PACC1, PAICS, PAIP1, PALLD, PAM, PAQR7, PARD3, PARD6G, PARG, PBX1, PCDH7, PCDH9, PCOLCE, PDCD6, PDE9A, PDIA4, PDLIM3, PEAK1, PECR, PELI1, PER1, PERP, PEX1, PEX14, PEX3, PFDN5, PFDN6, PFN1, PGAP3, PGF, PGGHG, PHACTR4, PHB1, PHF19, PHF2, PI4KB, PICALM, PICK1, PIK3C3, PIK3R1, PIK3R3, PIKFYVE, PKN1, PLA2G3, PLA2G6, PLAC1, PLAT, PLEKHA2, PLEKHF2, PLGRKT, PLK2, PLK4, PLOD2, PLPBP, PLSCR1, PLXNB2, PMP22, PNP, POLE2, POLR2A, POLR2C, POLR2F, POLR2K, POLR3G, POSTN, PPFIBP1, PPIE, PPIH, PPM1A, PPOX, PPP1CC, PPP1R10, PPP1R13B, PPP1R3C, PPP2R1B, PPP2R2A, PPP2R5C, PPP3CB, PRDM5, PREX1, PRIM1, PRIM2, PRKCI, PRKCSH, PRKD3, PRNP, PSEN1, PSKH1, PSMA2, PSMA4, PSMA6, PSMB10, PSMB5, PSMB6, PSMD12, PSMD5, PSMD6, PTBP2, PTGDS, PTMA, PTMS, PURB, PYCR1, PYGM, QDPR, QSOX1, RAB29, RABGGTA, RAC1, RACGAP1, RAD51, RAF1, RAI14, RALB, RALGPS1, RALY, RANBP2, RAP1GAP, RARS2, RASA1, RASD1, RB1, RBBP6, RBBP8, RBFOX1, RBL1, RBM12B, RBMS1, RCAN1, RCBTB1, RCBTB2, RECK, REEP1, RELA, RERE, RESF1, REV1, REXO2, RFC4, RFXANK, RGR, RGS19, RGS2, RGS9BP, RHBDD3, RHOB, RHOBTB1, RING1, RIOX2, RIPOR1, RMI1, RNASE1, RNASEH2A, RNF114, RNF144B, RNF220, RNH1, RNPS1, RPA2, RPL13A, RPL37, RPL41, RPL5, RPLP2, RPS19, RPS26, RPS27, RPS27A, RPS27L, RPS3A, RPS4X, RPS6KA4, RPSA, RRP8, RTN4, RWDD1, SARAF, SASH1, SCARB2, SCG5, SCN4B, SCRG1, SDC4, SDHA, SDHAF4, SEL1L3, SEMA3C, SEMA6A, SET, SF3A1, SFRP1, SGCB, SGCD, SGCE, SHANK3, SHCBP1, SIK3, SIRT2, SKP2, SLC12A2, SLC12A4, SLC16A4, SLC1A3, SLC20A2, SLC24A1, SLC25A21, SLC2A3, SLC30A4, SLC35H1, SLC38A7, SLC39A7, SLC3A2, SLC41A2, SLC43A1, SLC44A1, SLC5A4, SLC7A6, SLPI, SMAD4, SMAP1, SMARCA4, SMG7, SMO, SMURF2, SNAI1, SNAP47, SNAPC5, SNRK, SNRPA1, SNRPG, SOCS3, SOCS5, SOCS6, SOD1, SON, SOX10, SOX2, SOX21, SPA17, SPAG5, SPART, SPC25, SPDL1, SPG11, SPHK1, SPR, SPTBN1, SRC, SRGAP3, SRGN, SRM, SRR, SRSF10, SRSF12, SRXN1, SSR1, STAT2, STAT3, STAT6, STK38, STMN1, STUB1, SULF2, SYN3, SYNE1, SYNJ2BP, SYNRG, SYS1, TAF11, TAF13, TAGLN, TAS2R14, TBC1D31, TBC1D8B, TENT5A, TEP1, TGFB2, TGS1, THBS1, THBS3, THRB, TIMM13, TIMP2, TIPARP, TJP2, TK2, TLE1, TLN2, TLR3, TMEM164, TMEM167B, TMEM168, TMEM181, TMEM256, TMEM33, TMEM63A, TMEM97, TMSB10, TNFRSF12A, TNS2, TOP1, TOP3B, TOPBP1, TP53, TP53I3, TP53INP1, TPD52L1, TPD52L2, TPR, TPST1, TPT1, TRA2B, TRIM13, TRIM24, TRIM38, TRIM47, TRIP13, TRNAU1AP, TSPAN6, TSPYL1, TUBB2B, TUBG1, TUSC2, TWF1, TXNDC17, TXNIP, TXNL4A, TXNRD3, UACA, UBB, UBE2A, UBE2D1, UBE2K, UBE2N, UBE2S, UBE2V1, UBE2W, UBE4A, UBIAD1, UBR7, UCHL1, UCP2, UGGT2, UHRF1, UNC93B1, UNG, UPF2, USP32, USP5, USP54, VAMP3, VAMP8, VCAN, VCL, VDAC2, VHL, VPS37B, VPS4B, VWA1, WAC, WASHC3, WASL, WDR1, WIPF1, WWTR1, XPC, XPO6, XRCC5, YBX2, YBX3, YES1, YKT6, YPEL3, YPEL5, YWHAB, YWHAH, YWHAQ, ZBTB20, ZBTB35, ZC3H12A, ZDHHC18, ZFAND5, ZFP36, ZFP91, ZFX, ZFYVE28, ZMIZ2, ZMYND11, ZNF140, ZNF165, ZNF177, ZNF213, ZNF274, ZNF282, ZNF345, ZNF587, ZNF592, ZPR1, ZYX

Column: NIHMS882515-supplement-Supp_Table_4.xlsx-GSEA_Genesets_Analyzed-MRPS33
Caption: to annotate differentially enriched biological pathways (Fig. 2b, c, Extended Data Fig. 4, and **Supplementary Table 4a–f**)
Genes (1000): AASDH, ABCB9, ABCC4, ABCD3, ABHD14A, ABHD8, ABI2, ABL2, ABRAXAS1, ACLY, ACOT7, ACSF2, ACSL1, ACTG1, ACVR2A, ADAM19, ADAMTS4, ADARB1, ADORA2A, AFF1, AGPAT1, AGPAT5, AGPS, AGRN, AIG1, AKIRIN1, AKT1, ALAD, ALDH3A2, ALDH5A1, ALG1, ANAPC1, ANG, ANKH, ANLN, ANXA1, ANXA4, AP1G2, AP2A2, AP2M1, AP4B1, APBA1, APEX1, APLF, APOD, APTX, ARAP2, ARF4, ARFGAP1, ARFRP1, ARHGAP12, ARHGAP26, ARHGAP42, ARHGAP45, ARHGDIB, ARHGEF11, ARID1A, ARID3A, ARIH1, ARNT2, ARSB, ASCC2, ASPA, ASPRV1, ATAD2, ATF5, ATG4D, ATP1A1, ATP2B1, ATP5PB, ATP5PF, ATP6V0C, ATP6V1B1, ATP6V1E1, ATP6V1H, ATRX, AURKB, AVEN, B4GALNT1, BABAM2, BAIAP2, BAIAP3, BBX, BCAS1, BCKDHB, BCKDK, BIN1, BIRC5, BLCAP, BLZF1, BMI1, BMP6, BMP8A, BNIP1, BNIP2, BNIP3, BNIP3L, BRCA2, BRD3OS, BRD8, BRF1, BTG2, BTG3, BZW2, C11orf96, C1R, C5, CA12, CALD1, CALM1, CALU, CAMKK2, CAP1, CAPG, CAPN1, CASP4, CASP8, CASP9, CAV2, CAVIN4, CBX5, CCDC43, CCDC71, CCNA2, CCND1, CCND3, CCNL1, CCP110, CCT7, CD109, CD302, CD46, CDC25A, CDC6, CDH3, CDIN1, CDIP1, CDK1, CDK19, CDK6, CDK7, CDKN1C, CEBPG, CENPE, CENPF, CENPM, CEP250, CEPT1, CERS6, CES2, CETN2, CFAP20DC, CGAS, CHAD, CHCHD5, CHRM3, CHRNB1, CHST7, CIAO1, CISD1, CISH, CITED1, CKAP2, CKAP5, CKB, CKS1B, CLDND1, CLIP1, CLK1, CLMP, CLNS1A, CLPP, CNOT11, CNPPD1, CNTRL, COL6A2, COLGALT2, COQ8B, COTL1, COX18, COX19, COX6A1, CPEB4, CPNE2, CPPED1, CPS1, CPSF1, CPSF2, CPT1A, CPVL, CREB3L4, CRIPT, CRY1, CSE1L, CSNK2A2, CSPP1, CTBP1, CTCF, CTH, CTNNBIP1, CTR9, CTSC, CTSV, CXCR4, CYC1, CYP4V2, CYTL1, DACH1, DAP, DBF4, DBI, DBN1, DCAF6, DDAH1, DDX17, DDX5, DEAF1, DFFA, DGKE, DHCR24, DHPS, DHRS1, DHX30, DIPK1A, DIXDC1, DLG1, DLL3, DMAP1, DMC1, DNAJB1, DNAJB9, DNAJC4, DNALI1, DNM1L, DOK4, DPM2, DPY19L4, DRG1, DSE, DSG2, DST, DUSP2, DUSP6, DVL3, DYNLT1, ECM1, ECT2, EDEM1, EEA1, EEF1D, EIF1AX, EIF3E, EIF3H, EIF4A3, EIF4EBP1, ELAVL1, ELFN1, ELFN2, ELOVL2, EMP1, EMP3, ENO1, ENO2, ENO3, ENTPD5, EPB41L2, EPM2A, ERCC5, ETNK2, ETNPPL, ETS2, EXOSC10, EXTL2, EZR, FAAP20, FADS1, FAM162A, FAM171A1, FAM177A1, FANCA, FANCC, FANCI, FARSB, FBLN1, FBXL4, FBXL7, FBXO32, FBXO44, FBXO46, FBXO8, FBXW2, FCGR2A, FCHSD2, FERMT1, FEZ1, FGFR1, FIBIN, FIGNL1, FKBP1A, FLII, FLT3LG, FMR1, FN1, FOLH1, FOXD3, FOXK2, FRMD6, FST, FTH1, FURIN, FUT8, FXYD3, FZD4, G3BP2, GAA, GAB2, GABRB3, GABRQ, GADD45GIP1, GALE, GALNT10, GAS2L1, GAS6, GAS7, GBA2, GCLC, GDNF, GEMIN2, GFOD1, GFPT2, GLIPR2, GLIS3, GMEB1, GMPS, GNAI1, GNAO1, GNAS, GNPAT, GNPNAT1, GOLPH3L, GOSR2, GPI, GPR137B, GRB10, GRB14, GREB1, GRID2, GRPEL2, GSAP, GSK3A, GSPT1, GSTM3, GSTZ1, GTF2H1, GTF2I, GTF3C3, GTF3C5, GTSE1, GUK1, GUSB, H2AZ1, H2BC12, H2BC5, H3C12, H3C8, H4C3, H4C4, HACL2, HADH, HAGHL, HAS2, HBE1, HBEGF, HCCS, HCLS1, HDHD2, HELLS, HEXIM1, HEYL, HLA-C, HLA-DRA, HLA-E, HMGA1, HMGCR, HMGN5, HNRNPC, HOMER2, HR, HRAS, HS2ST1, HSD17B1, HSD17B6, HSP90AA1, HSP90B1, HSPA13, HSPA2, HSPA4L, HSPE1, IARS1, IARS2, ICMT, ID2, ID3, ID4, IDH3A, IDI1, IDS, IFI16, IFI44, IFI6, IFIT3, IGF1R, IGFBP2, IKBKE, IKBKG, IL12A, IL27RA, IL6ST, ILF3, IMMT, IMPACT, ING4, INO80D, IRF4, IRF7, IRS1, ISCU, ITGB1, ITGB5, ITM2C, JAG1, JUNB, KANK1, KAT2B, KAT6A, KCNC4, KCNN4, KCTD12, KDELR1, KDELR2, KDM4B, KIAA2013, KIF11, KIF20A, KIF22, KIFC3, KITLG, KLF13, KLF6, KLHL24, KMT5A, KNTC1, LAMC1, LAMTOR5, LAPTM4B, LARGE1, LAS1L, LATS1, LBH, LBR, LDB1, LEPROT, LETM1, LGALS1, LGALS3BP, LIF, LIMD2, LIME1, LIMK1, LIN37, LLGL2, LMO7, LOX, LPAR1, LPAR2, LPCAT4, LRIG3, LRP5, LSM7, LSS, LUC7L2, LYAR, MACF1, MANSC1, MAOA, MAP10, MAP1A, MAP2K2, MAP2K5, MAP3K10, MAP3K11, MAP3K5, MAPK13, MARS2, MAT1A, MATN2, MBD1, MBLAC2, MCAM, MCM2, MCM3, MDM4, MED1, MED13L, MED6, MEIS2, MELK, MET, METAP1, METTL26, MFAP2, MGLL, MGST2, MGST3, MICU1, MID1, MINK1, MIS18A, MIS18BP1, MKI67, MKNK2, MLF1, MLLT10, MMS22L, MOSPD1, MR1, MRPL23, MRPL30, MRPL37, MRPS12, MSH3, MSH5, MSRB1, MSRB3, MT1X, MT2A, MTCH1, MTCL2, MTHFD1, MTRF1, MTSS1, MUS81, MX1, MYC, MYH10, MYO18A, MYO9B, NAA38, NAP1L3, NARF, NAV1, NCAPH, NCK1, NCK2, NCOA6, NCOR1, NDC80, NDRG1, NDUFA11, NDUFA13, NDUFB6, NEDD8, NEMP1, NET1, NF2, NFE2L3, NFIB, NFKBIA, NFS1, NFX1, NHEJ1, NHERF1, NHERF2, NIPBL, NKTR, NME7, NOAZFP, NOL8, NRF1, NRGN, NSD1, NUDT7, NUFIP2, NUP107, NUP85, NUPR1, NUSAP1, NXT1, OAT, OPTN, ORC1, OSBPL6, PAIP2B, PANK4, PANX2, PARD3, PARP10, PARP3, PARP6, PBX1, PC, PCBP1, PCDH7, PCDH9, PCK2, PCNA, PDE7A, PDGFD, PDHB, PDIA3, PDPK1, PDS5B, PDZRN3, PEPD, PEX12, PEX13, PEX39, PFAS, PFDN2, PFKP, PGAM1, PGAP3, PGF, PHC2, PHF10, PHF14, PHIP, PHYH, PIGM, PIGN, PIM1, PIM3, PIP5K1A, PITRM1, PKD1, PKMYT1, PKP4, PLAUR, PLBD1, PLCD1, PLEC, PLIN2, PLOD1, PLP1, PLPP3, PLPP6, PLXND1, PMAIP1, PNMA1, PNO1, PODXL, POLA1, POLG, POLH, POLR2D, POLR2J2, POLR3G, PPAN, PPARA, PPARD, PPFIA2, PPFIBP1, PPIC, PPID, PPM1A, PPP1CA, PPP1R15A, PPP1R3B, PPP2CB, PPP2R1A, PPP2R1B, PPP2R5E, PRDX2, PRIM2, PRKAR1A, PRKAR2A, PRKCA, PRKD3, PRMT5, PRPSAP1, PRRC2A, PRSS23, PSD3, PSEN2, PSMA5, PSMA7, PSMB4, PSMB6, PSMB7, PSMB9, PSMD13, PSMD14, PSMD7, PTK2B, PTP4A1, PTPA, PTPN1, PTPN11, PTPRD, PTPRK, PURB, PYCARD, QDPR, QKI, QSOX1, RAB11B, RAB11FIP5, RAB20, RAB22A, RAB3A, RAB5A, RAB5C, RAC1, RAD23B, RAD51, RAD51C, RAD54L, RANBP1, RANBP6, RANBP9, RAP1A, RAP2A, RARB, RARRES2, RASA1, RASA2, RBMS1, RBP1, RCAN1, RCN1, RDH10, REC8, RECQL4, RELA, RER1, REV3L, RFXANK, RGL1, RGS16, RHBDF2, RHOB, RHOBTB3, RHOG, RIGI, RIPK1, RLIG1, RNASE1, RNASET2, RNF213, RNF41, ROMO1, RPA3, RPGR, RPL31, RPLP2, RPP40, RPS2, RPS20, RPS24, RPS27, RPS27A, RPS5, RPS6KA1, RPS6KB2, RRAS2, RRM2B, RTCA, RTKN, RUVBL1, SAC3D1, SAMD9, SAMM50, SATB1, SCAF1, SCAF8, SCG5, SCHIP1, SCIN, SCN9A, SDAD1, SDHA, SDHC, SDR39U1, SEC61G, SEC62, SEPHS2, SERGEF, SERPINB6, SERPINI1, SERTAD2, SESN2, SESN3, SF3A3, SF3B2, SGPL1, SH2B3, SH3GL3, SH3KBP1, SHC1, SIAH2, SIK1, SIN3B, SKA1, SKIL, SKP1, SLC12A4, SLC16A6, SLC19A1, SLC19A2, SLC25A11, SLC25A37, SLC25A5, SLC2A1, SLC2A4, SLC31A1, SLC31A2, SLC39A3, SLC39A6, SLC43A2, SLC46A3, SLCO4A1, SMAD2, SMARCA1, SMARCA4, SMARCC2, SMC1A, SMC4, SMPDL3B, SMS, SMYD3, SNRPB, SNRPD2, SNRPE, SNUPN, SNX11, SNX18, SNX4, SOCS3, SOCS5, SOD2, SPAG4, SPATS2L, SPG7, SPINT1, SPOCK1, SPON2, SPRED1, SPRED2, SPRY2, SPTAN1, SQOR, SREBF1, SRGN, SRP9, SRPK2, SRSF3, SRSF8, SSX1, ST3GAL2, ST3GAL6, STAM, STAP2, STARD10, STK11, STK17B, STK36, STK39, STRADA, STS, STUB1, STX1A, STX6, STXBP6, SUGP1, SUN2, SYNPO, SYT11, SYTL4, TAB3, TADA1, TAF10, TAF1L, TAGLN, TANK, TAPBP, TATDN1, TBL1XR1, TBX2, TCF7L2, TFB2M, TFDP1, TFEB, TFG, TFRC, TGFA, TGFBR2, TGIF1, THBS4, TIAM1, TIMM10, TIMP1, TIMP3, TKTL1, TLE2, TLK2, TLR3, TMBIM6, TMC6, TMEM131L, TMEM134, TMEM163, TMEM229B, TMEM259, TMF1, TMOD1, TMTC2, TNFAIP6, TNFRSF10B, TNFRSF21, TNPO3, TOB1, TP53, TP53I13, TP53INP1, TPM3, TPP1, TPR, TRAF2, TRAPPC5, TRAT1, TRIAP1, TRIM22, TRIM23, TRIM28, TRIM32, TRIP13, TRMT10A, TSC22D1, TSG101, TSPAN4, TSPAN5, TSPAN7, TUBB, TUBB4B, TUBG1, TWF2, TXNL4A, TXNRD1, TYR, U2AF1, UACA, UBA2, UBA6, UBE2D1, UBE2I, UBE2L6, UBE2S, UBE4B, UBFD1, UBXN8, UQCC1, UQCRFS1, USP45, USP9X, UST, VAMP8, VAV2, VWA5A, VWF, WARS1, WDHD1, WWC1, WWP1, WWTR1, XPC, YAF2, YBX1, YBX3, YWHAZ, ZBTB20, ZBTB21, ZBTB25, ZBTB38, ZBTB7A, ZC3H7B, ZC3HAV1, ZC3HC1, ZFP36, ZFYVE1, ZIC1, ZMYM2, ZNF114, ZNF157, ZNF345, ZNF395, ZNF532, ZNF620, ZNF84, ZNHIT1, ZNHIT2

Column: NIHMS882515-supplement-Supp_Table_4.xlsx-GSEA_Genesets_Analyzed-ATP5J2
Caption: to annotate differentially enriched biological pathways (Fig. 2b, c, Extended Data Fig. 4, and **Supplementary Table 4a–f**)
Genes (990): ABCA2, ABCD3, ABCD4, ABHD5, ABL1, ABTB1, ACAT2, ACBD6, ACD, ACOT7, ACSF2, ACSL3, ACSS1, ACTN1, ACTR1B, ACTR6, ADA, ADAM12, ADAR, ADRA2B, ADRB2, AEBP1, AFAP1, AGL, AGPAT2, AGPS, AGTPBP1, AGTRAP, AHCTF1, AKAP13, ALDH1B1, ALDH9A1, ALDOA, AMIGO2, AMOT, ANGPTL2, ANKRD27, ANXA4, ANXA7, AP2S1, AP4B1, AP5M1, APOM, APP, APTX, AR, ARHGAP1, ARHGAP4, ARHGAP5, ARHGDIB, ARHGEF11, ARID5A, ARMC6, ARPC2, ARRDC1, ARRDC3, ASNS, ASPH, ATG4C, ATL3, ATP1B1, ATP1B3, ATP2C1, ATP5F1B, ATP5PO, ATP6V0A1, ATP6V0C, ATP6V1D, ATP7A, AVEN, B3GNT2, B9D1, BACE1, BAD, BAG2, BAMBI, BAX, BBOX1, BCAT1, BCCIP, BCHE, BCKDHB, BCL10, BCL6, BHLHE40, BICD1, BIN1, BLCAP, BMP2, BMPER, BNIP2, BRCA1, BST2, BTG1, BTG3, BTN2A1, BUB1, BUB1B, C1QBP, C1orf54, CA9, CADM1, CALD1, CALM1, CALR, CAMSAP1, CAPZB, CARMIL1, CASP2, CAVIN1, CBL, CBLB, CBR4, CBX5, CBY1, CCDC28A, CCDC88A, CCDC88C, CCDC93, CCL18, CCNA2, CCNB1, CCNB2, CCNC, CCND1, CCND3, CCNE1, CCNF, CCNG2, CCSAP, CD276, CD55, CD72, CD81, CDC20, CDC40, CDC42, CDC42BPG, CDC42EP3, CDK14, CDK5RAP3, CDKN1A, CDKN1B, CDKN2B, CDKN2C, CDKN3, CDS1, CEBPB, CECR2, CELF2, CENPN, CENPQ, CENPT, CEP250, CEP55, CERK, CERS4, CGRRF1, CHD2, CHRM1, CHRNA5, CHST15, CHST6, CIAO1, CIAO3, CINP, CIRBP, CISH, CKS1B, CKS2, CLK1, CLN3, CLN5, CLN6, CLSPN, CLTC, CMTM6, CNTRL, COCH, COG2, COL6A2, COPB1, COPE, COPG2, COPRS, COPS5, COPZ2, COTL1, COX15, COX18, COX6A1, COX8A, CPA2, CPE, CPOX, CPT1B, CPT2, CRABP1, CRABP2, CRISPLD1, CSE1L, CSNK1D, CSNK2A2, CSNK2B, CST3, CTNS, CTPS1, CTR9, CTSD, CTSL, CTSO, CUX1, CX3CL1, CYP1B1, CYTH2, DAB2, DALRD3, DAPK3, DBI, DBT, DCAF11, DCLRE1A, DDAH1, DDR1, DDX21, DGAT1, DGKD, DGKZ, DHX15, DHX30, DHX9, DIS3, DLGAP5, DMD, DNA2, DNAAF9, DNAJA1, DNAJB4, DNAJB9, DNAJC10, DNAJC16, DNAJC27, DNAJC5, DOCK1, DOLPP1, DPEP1, DPM3, DPY19L3, DRAM2, DSE, DTL, DUSP14, DYNLL2, DYRK1A, DYRK2, DYRK4, E2F1, E2F7, ECH1, ECHS1, EDEM1, EEA1, EEF1D, EGFLAM, EGR1, EHBP1, EIF2AK3, EIF2S1, EIF3A, EIF5B, ELAVL4, ELMO3, ELOC, ELP2, EMC2, EMP1, ENDOG, ENOSF1, ENSA, EPB41, EPB41L1, EPHA7, EPHX2, EPS15, EPS8, EPS8L2, ERBB2, ERCC1, ERCC2, ERCC5, ERCC8, ERN1, ESF1, EVPL, EXO1, EXOSC9, EZH2, F5, FA2H, FAM110B, FAM120AOS, FAM171A1, FANCG, FAP, FBN2, FBXO32, FBXO6, FDPS, FEN1, FGD1, FGF2, FGFR2, FKBP11, FKBP7, FLACC1, FLNA, FLVCR2, FNDC3B, FOS, FOXC1, FOXM1, FOXO1, FUCA1, FXYD6, FYB1, FYN, GADD45B, GADD45G, GALK1, GALNT10, GALNT2, GALNT3, GART, GAS1, GBP1, GEM, GFPT2, GGCX, GINS1, GLA, GLDC, GLIS3, GLOD4, GM2A, GMNN, GNG12, GNS, GOSR1, GPC1, GPD2, GPR137B, GPS1, GRAMD1A, GRIA3, GRIK2, GRN, GSPT2, GSTM3, GSTO1, GTF2B, GTF3A, GTSE1, H1-0, H1-4, H2AC17, H3-3B, H3C10, H3C7, H4C12, H4C16, H4C3, HACD2, HACL1, HADHA, HAS2, HBS1L, HCCS, HCN3, HDGFL3, HEBP2, HELLS, HEMK1, HEXB, HID1, HIF1A, HIVEP3, HK2, HMGA1, HMGN5, HOMER3, HRAS, HSP90AA1, HSPA4L, HSPBP1, HTRA1, HUS1, HYAL2, ICA1, ICAM1, ID1, ID2, IDI1, IFIT2, IFITM1, IFITM2, IFNGR2, IFRD1, IFT88, IGF2R, IGFBP4, IGFBP5, IKBKG, IL12A, IL1RAP, IL7R, ILF2, ILF3, IMPA2, IMPDH1, ING2, ING5, INPP4B, INPPL1, INSIG1, INSR, INTS5, IPMK, ISCA1, ISCU, ITGA2, ITPR3, JAG2, JAM3, JARID2, JMJD6, JMY, KALRN, KANK1, KAT7, KATNA1, KCNJ3, KCNN4, KDELR2, KEAP1, KIF15, KIF1B, KIF23, KIF2C, KIF3C, KIFC1, KLF11, KLHDC3, KLHL20, KMT2A, KMT5A, KPNA2, KPNB1, KRT10, KRT18, LAMB2, LAMP1, LAMTOR5, LATS2, LGR5, LIF, LIG1, LMNB1, LMO1, LMO4, LONP1, LPCAT3, LPCAT4, LPL, LRP6, LRRC37B, LRRC42, LRRN3, LSAMP, LTA4H, LTO1, LYN, LYRM1, LYSMD2, MACROH2A1, MAD2L1, MAD2L2, MAN2A2, MAOA, MAP1B, MAP2K1, MAP2K3, MAP2K4, MAP3K12, MAP3K20, MAP3K6, MAP4, MAP4K1, MAP4K4, MAP6, MAPK1, MAPK8, MAPK9, MAPKAP1, MAPKBP1, MAPRE2, MARCKSL1, MAST2, MATN2, MAVS, MCM4, MCM6, MDH2, MDM2, MEA1, MECOM, MED29, MED7, MET, MICAL2, MICU1, MID1, MKNK1, MKNK2, MLH1, MMP14, MMUT, MNAT1, MPZL1, MRPL10, MRPL57, MRPS11, MRPS27, MRTFB, MSH2, MSN, MST1, MSX1, MT1F, MT1G, MTMR10, MTMR7, MTMR9, MTTP, MUTYH, MX1, MYD88, MYO10, MYO1C, MYRF, N4BP2, NAB2, NASP, NAV1, NBL1, NBPF10, NCAPH, NCEH1, NCLN, NCOA7, NDUFA13, NDUFAF4, NDUFB10, NDUFC1, NDUFS4, NECTIN1, NEDD4L, NEGR1, NEK3, NEK9, NELFA, NEO1, NETO2, NF1, NFAT5, NID2, NLN, NMB, NME2, NOD2, NOP56, NPAS2, NPC1, NPTN, NRCAM, NRDC, NRP1, NRP2, NSD1, NSD3, NT5C, NT5C2, NUAK1, NUDT4, NUMBL, NUP133, NUP214, NYNRIN, OGFOD1, OGFOD2, OGT, OPLAH, OXR1, P4HA2, PABPC1, PAF1, PAK1IP1, PAK4, PASK, PC, PCDHB5, PCK2, PCLAF, PCMT1, PCNA, PCSK6, PDCD2, PDCD4, PDIA3, PDLIM7, PEMT, PEPD, PFDN1, PGK1, PGM1, PGRMC1, PGS1, PHB2, PHF14, PHLDA1, PHYH, PI4K2B, PIBF1, PIGX, PIK3CB, PKD1, PLCD1, PLD3, PLEC, PLEKHB2, PLEKHF2, PLK1, PLLP, PLOD2, PLPP1, PLSCR1, PLTP, PMAIP1, PML, PMP22, PNO1, PNP, POLD4, POLR1C, POLR2E, POLR2J2, POLR2K, POLR3H, PON2, POP4, PPIG, PPIL2, PPP1CB, PPP1R26, PPP2CA, PPP5C, PPP6R3, PRC1, PRDX3, PRKAA1, PRKCI, PROS1, PRPF31, PSEN2, PSMA6, PSMB1, PSMB10, PSMB5, PSMB7, PSMB8, PSMC4, PSMD12, PSMD14, PSMD2, PSMD5, PSMD8, PSMF1, PSMG3, PTBP1, PTMA, PTOV1, PTPN12, PTPN21, PUS7, PXDN, PYCR1, PYCR3, PYGL, QDPR, QKI, RAB11A, RAB12, RAB1A, RAB23, RAB27A, RAB2B, RAB35, RAB3B, RACGAP1, RAD21, RAD51, RAD51C, RAD54L, RALGAPA2, RAP1B, RAP1GAP, RASGRP3, RASSF3, RASSF8, RB1, RBFOX2, RBM22, RBM34, RBM38, RBM45, RECQL5, RELA, RERE, RETSAT, REXO2, RFC1, RGS12, RGS14, RGS17, RHOA, RHOG, RLF, RNASE4, RND1, RND3, RNF5, ROCK2, RP2, RPL17, RPL22, RPL23, RPL23A, RPL9, RPP30, RPRD2, RPS21, RPS27, RPS27A, RPS27L, RPS28, RPS3, RPS3A, RPS6, RPTOR, RRM1, RRS1, RTN3, RTN4, RXRA, SAC3D1, SAP30, SAP30L, SARAF, SAT1, SCAP, SCRN1, SDC1, SDHB, SEC14L1, SEC22A, SEC24A, SELENOP, SELENOS, SEMA4D, SEMA6A, SEMA6D, SERTAD2, SET, SF1, SFRP2, SH3BGRL3, SH3BP2, SH3GLB1, SHB, SIM2, SKA2, SLC12A7, SLC13A1, SLC16A1, SLC17A5, SLC1A4, SLC29A1, SLC2A3, SLC2A8, SLC30A5, SLC33A1, SLC35B4, SLC35D2, SLC39A7, SLC40A1, SLC6A8, SLC7A5, SLC8A3, SLC9B2, SLIT1, SLPI, SMAD5, SMARCA2, SMARCA4, SMC1A, SMO, SMPD4, SMPDL3A, SMU1, SNCAIP, SNRNP70, SNRPB2, SNRPE, SNRPF, SNW1, SNX10, SNX27, SOCS2, SOD1, SORBS3, SOS1, SOX12, SP1, SPAG5, SPATA33, SPCS3, SPHK1, SPON2, SPP1, SPSB2, SPTAN1, SQSTM1, SRCIN1, SRF, SRPK2, SRRM1, SRSF1, STARD10, STARD4, STK39, STK4, STN1, STX12, STX1A, SUSD6, SUV39H2, SYNJ1, TACC3, TAF13, TAGLN, TANC2, TARBP2, TARDBP, TBCD, TBL1XR1, TBX2, TCEAL1, TCEAL3, TCEAL9, TEX10, TGFB2, THBS1, THBS2, THOC1, TIMM23, TIMP2, TIMP4, TIPARP, TK2, TLE4, TLR6, TM7SF2, TMEM17, TMEM184C, TMTC3, TNFAIP1, TNFAIP3, TNFRSF21, TNFSF10, TNFSF13, TOB1, TOMM34, TOP1MT, TOP3A, TOPBP1, TOR1AIP2, TOR1B, TOR3A, TP53, TP53INP1, TPPP, TPR, TPX2, TRAF4, TRIB3, TRIM13, TRIM2, TRIM27, TRIM47, TRIO, TRIOBP, TRIP6, TRMT6, TRPC4AP, TRPM2, TSC2, TSG101, TSPAN33, TSPO, TSR3, TTC21B, TTC33, TTC39A, TTK, TUBB, TXNDC9, TXNL1, TYK2, UBA52, UBAC1, UBB, UBD, UBE2A, UBE2G2, UBE2L6, UBE2W, UBR2, UCHL1, UFD1, UNG, UPF1, UPF2, UPP1, UQCRH, USP1, USP18, USP34, UTP25, VAMP2, VGLL3, VIM, VIRMA, VPS13A, VPS33B, VWCE, WASF3, WASHC3, WDR12, WDR76, WEE1, WLS, XKR5, YAF2, YARS1, YBX1, YPEL5, YWHAZ, ZDHHC20, ZFAND5, ZFP36L1, ZFYVE16, ZIC1, ZMYND11, ZNF146, ZNF174, ZNF177, ZNF184, ZNF253, ZNF281, ZNF286A, ZNF324, ZNF512B, ZNF554, ZNF652, ZNF707, ZNF740, ZNF785, ZNF84, ZNHIT3, ZNRF2, ZSWIM1
